Paper: PMC11928819
Source: Rummagene, which extracts columns of genes from supplementary tables. Genes are given as human symbols even where the study used another organism, and not in the table's order.

Column: mmc2.pdf-4-Gene
Genes (6): TBP POSTN CX3CL1 HMBS RPL9 LYPD3
